Paper: PMC5042401
Source: Rummagene, which extracts columns of genes from supplementary tables. Genes are given as human symbols even where the study used another organism, and not in the table's order.

Column: pone.0163312.s008.xlsx-Sheet1-Table_S4_-_Genes_proteins_encoding_peptides_found_in_human_cell_lines_HEK293T_SH-SY5Y_MCF7_and_RPMI-8226
Caption: sequences (including cleavage sites) for the human peptides (S3 Table) and their precursor proteins/genes (**S4 Table**)  Human proteins that give rise to the peptides reported in S3 Table (one row per protein/gene).Information includes protein length, intracellular location, function, and gene name.(XLSX)  Click here for additional data file
Genes (151): ABRACL, ACTB, ACTG1, ALYREF, ANP32A, BANF1, BOLA2, C1QBP, CALR, CCDC97, CD99, CDKN2A, CFL1, CLNS1A, CLTA, COX4I1, COX5A, COX6A1, COX6B1, COX7B, COX7C, COX8A, CTSC, CTSD, CYC1, DBI, DDT, DPF2, DUT, EEF1B2, EEF1D, EIF1, EIF4B, EIF4EBP2, EIF4H, EIF5A, ERH, FKBP1A, FKBP3, FN3KRP, GLB1, GON7, H1-2, H2BC12, H2BC5, HINT1, HNRNPA2B1, HNRNPAB, HNRNPD, HNRNPDL, HNRNPF, HNRNPU, HSPA1A, HSPA5, HSPA9, HSPB1, HSPE1, ISY1, JPT1, JUN, KHSRP, KRT18, KRT19, KRT8, LAMTOR5, LEMD2, LSM3, LSM5, MAPK1IP1L, MICOS13, MIF, MTPN, NDUFA3, NDUFA8, NHP2, NME2, NOLC1, NPM1, NPM3, NUCKS1, NUCLEOLIN, NUTF2, PARK7, PDLIM1, PEBP1, PFDN1, PFDN5, PFN1, PGAM1, PHB1, PHB2, PKM, POMP, PPIA, PPIE, PQBP1, PRDX1, PRDX5, PSMB6, PSMC1, PSME1, PTGES3, RANBP1, RANGRF, RBM3, RPL17, RPL23A, RPL31, RPLP1, RPLP2, RPS12, RPS21, RPS28, RPS29, RPS6, RRM2, S100A11, SARNP, SCP2, SEPTIN9, SERBP1, SET, SF1, SF3B5, SLIRP, SNAPIN, SNRPG, SNW1, SOD1, SRI, SRSF1, SRSF2, SRSF5, SRSF7, STIP1, SUB1, SUMO2, TAGLN2, TMSB10, TMSB4X, TOMM6, TPI1, TPT1, TUBB2A, TXN, UBA52, UBAP2L, VIM, XTBD1, YBX1, YWHAZ

Column: pone.0163312.s007.xlsx-Sheet1-Table_S3_-_Peptides_found_in_human_cell_lines
Caption: the database. Supplemental files show the sequences (including cleavage sites) for the human peptides (**S3 Table**)  Human peptides (one row per peptide).Information includes peptide sequence, mass, flanking residues, and name of gene and protein.(XLSX)  Click here for additional data file
Genes (151): ABRACL, ACTB, ACTG1, ALYREF, ANP32A, ANP32B, BANF1, BOLA2, C1QBP, CALR, CCDC97, CD99, CDKN2A, CFL1, CLNS1A, CLTA, COX4I1, COX5A, COX6A1, COX6B1, COX7B, COX7C, COX8A, CTSC, CTSD, CYC1, DBI, DDT, DPF2, DUT, EEF1B2, EEF1D, EIF1, EIF4B, EIF4EBP2, EIF4H, EIF5A, ERH, FKBP1A, FKBP3, FN3KRP, GLB1, GON7, H1-2, H2BC12, H2BC5, HINT1, HNRNPA2B1, HNRNPAB, HNRNPD, HNRNPDL, HNRNPF, HNRNPU, HSPA1A, HSPA5, HSPA9, HSPB1, HSPE1, ISY1, JPT1, JUN, KHSRP, KRT18, KRT19, KRT8, LAMTOR5, LEMD2, LSM3, LSM5, MAPK1IP1L, MICOS13, MIF, MTPN, NDUFA3, NDUFA8, NHP2, NME2, NOLC1, NPM1, NPM3, NUCKS1, NUCLEOLIN, NUTF2, PARK7, PDLIM1, PEBP1, PFDN1, PFDN5, PFN1, PGAM1, PHB1, PHB2, PKM, POMP, PPIA, PPIE, PQBP1, PRDX1, PRDX5, PSMB6, PSMC1, PSME1, PTGES3, RANBP1, RANGRF, RBM3, RPL17, RPL23A, RPL31, RPLP1, RPLP2, RPS12, RPS21, RPS29, RPS6, RRM2, S100A11, SARNP, SCP2, SEPTIN9, SERBP1, SET, SF1, SF3B5, SLIRP, SNAPIN, SNRPG, SNW1, SOD1, SRI, SRSF1, SRSF2, SRSF5, SRSF7, STIP1, SUB1, SUMO2, TAGLN2, TMSB10, TMSB4X, TOMM6, TPI1, TPT1, TUBB2A, TXN, UBA52, UBAP2L, VIM, XTBD1, YBX1, YWHAZ
